Paper: PMC12440426
Source: Rummagene, which extracts columns of genes from supplementary tables. Genes are given as human symbols even where the study used another organism, and not in the table's order.

Column: medi-104-e44628-s001.xlsx-Sheet2-Unnamed_23
Genes (867): APOBEC3G, ZYX, ALKBH3, PTPN9, CXCL12, GOLM1, GALNT13, COCH, KLK12, NOG, FER, IRF3, DNAJB6, TMEM9, WFIKKN1, MAN1A2, USP8, B4GALT2, PLA2G12B, GZMM, PLCG1, BDH2, ASRGL1, HAGH, C1orf56, SPINK2, ADH1C, REG1B, HEXIM1, NID1, IDI2, APOF, PGLYRP3, GLIPR1, TAFA5, PKDCC, DSCAM, MMP19, BLVRB, AIF1, LAG3, BTNL9, CCL23, FSTL1, CCL5, MAX, SDSL, APCS, CLEC11A, GAS6, UAP1, DLL1, HDHD3, TMEM132B, TAGLN2, DLD, LDHA, YWHAB, RNASE1, GHRL, C1RL, S100A12, MMP10, KCNAB2, VAV1, VARS1, NPPB, SYK, C1orf198, BPIFA2, FAM171B, LGALS2, RCAN1, DEFA5, CLEC1B, GRN, CRNN, FSTL4, IGFBP2, THYN1, SEZ6L, C5, PPA1, PLXNA1, MAPK13, POR, MGP, CLN5, CALCB, CHGB, SNAP29, SERPINB13, GALNT16, TNFSF8, B3GLCT, ABLIM3, DAPK2, ECHS1, OMD, CD48, IFNGR1, RALB, IL1RN, PTEN, ACVRL1, FBLN5, SERPINF2, S100A4, MMP13, WIF1, XXYLT1, PCSK9, CLMP, RAB31, TPST2, ADH7, A2ML1, APOC3, CHST11, GPNMB, REN, EMILIN3, ARB2A, TBCE, PMM2, DNAJB1, UCMA, CBLN4, ANGPT2, TGM4, RBP4, ALDH3A1, TREM2, LCN1, CCNH, CDH5, ADI1, IL18BP, COLEC12, NME2, PPP1R14A, BTC, LCN2, SERPINA5, LEAP2, SELPLG, SERPINB1, PLXNA4, KNG1, GM2A, CD300C, TCN1, EGFLAM, GZMB, C3, MCF2L, SCARF2, STAMBPL1, HYAL1, CLINT1, C9, SMAD1, CNTN4, CRTAM, UNC5D, SLITRK5, PHPT1, UPP1, FAM3D, PNP, PRSS2, ALAD, SPINK4, SH3BGRL2, GNMT, NLGN2, LPO, HS6ST1, PXDN, NPTX2, VIM, SCO2, HADH, CRKL, CD248, GFRA2, SNX8, MMP9, KDR, CCL3, CYB5A, C1QTNF3, LDHB, LTBP4, COL6A2, GATM, POMC, CCL17, MPPED2, COMP, ANTXR2, NUCB1, TACO1, PTHLH, LGALSL, DTD2, VEGFC, OLFML3, SORCS1, ANGPTL1, SMOC1, IGFBP5, CD5L, NUDT2, SFRP4, ARHGAP25, CEL, KREMEN1, EGF, CD58, MAD1L1, NUDT1, OLFM1, RSPO1, MRE11, FABP1, HSPA1L, CFL2, DNPH1, ARG1, IBSP, CNPY3, CETN3, SMPDL3A, PLEKHA1, IL6ST, APOB, ACAN, POGLUT3, TES, NCAM1, FAS, AOC2, NANS, SEMA6B, ASPH, PTGDS, ENTPD6, LGALS4, KPNA6, MRC2, CCL28, CRYBB1, PMVK, ALDOA, IGFBP4, IL9, MET, EPHA10, PSAP, ALDOC, SARS2, MATN4, SERPINF1, ERBB3, CD274, ISG15, HDGFL3, TNFSF14, VTA1, CFH, NPNT, CCDC80, KL, PPT1, UBASH3B, PRSS27, CPZ, RGS18, TFF2, AK1, POFUT1, CDCP1, B3GALT6, DTD1, HHIP, MMP7, RBP1, BCAN, SFRP1, LARGE1, HPCAL1, TSSC4, STIM1, RAD1, CHST9, LEFTY2, PATE4, FGFBP3, IDH1, MYOM2, CNTN1, SECTM1, CHST12, PDCD6, ADH1A, S100A16, CRAT, A4GNT, GHR, CHRD, SCGB3A1, TXNL4B, FN1, HDGF, PGLYRP1, GLRX2, DDX19A, APOA4, MUC16, NDE1, IVD, MYOC, SELP, IL12RB1, CSF1R, WFDC2, NADK, LYPD3, PDCD6IP, CARD19, NUDT5, GLTPD2, BPHL, IGLON5, RAB21, CX3CL1, GCLM, KLRB1, SF3B4, CSRP1, EFNB2, IGSF8, SUMO3, MFGE8, ADH1B, CADM1, MAPKAPK2, SRL, NRCAM, BAG1, SIGLEC7, EDIL3, AKR1B1, NT5C3A, SLAMF6, PRKCA, CCDC126, PPID, ARHGEF25, XRCC4, FRZB, NTN4, EVA1C, CD72, RCN1, PEX14, IGFBP1, NAP1L4, SERPINB4, CD200R1, EFNA4, NRP1, POSTN, PECR, FLT4, APOM, HSD17B14, B4GALT1, MGAT1, HSPG2, BRSK2, DEFB4A, RNASE3, HEXIM2, SERPINB5, MANF, CHST15, ULK3, LCP1, S100A6, CRISPLD2, CD14, CTSD, FAM171A1, RTN4IP1, METAP1, DBNL, FAM3B, TNFSF13B, PSME1, EPB41, TEC, S100A14, CHL1, TLR1, SEMA4A, TNFRSF21, ADAMTS15, GSTP1, TAGLN, DCTD, GZMK, IL10RB, ENPP6, VEGFA, UST, PPCS, UGT1A1, PKP2, FKBP1B, PRKCSH, CASS4, AKR7A3, SBDS, TXNDC15, ICOSLG, DARS2, COL3A1, ATXN3, LGMN, CEACAM8, MTHFD2, CREB3L4, ACY1, MPST, SRGN, CCM2, PCBD1, HBQ1, SPP1, NCR1, LANCL1, AKR7A2, CYB5R2, SERPINA11, ADH5, NAGK, FAM234B, ATF6B, IL36R, SPINK7, EVL, ANGPTL3, DSG2, ARSB, NAPG, AP2A2, ENO1, VASN, VTI1B, CYRIB, UROS, MYORG, CA10, SAA2, SDF2, CD200, VOPP1, PSMD9, ITPKA, PEAR1, POLM, SIRPG, APLP2, GFUS, GGPS1, SHH, TF, REG1A, PLG, INSL5, RNASE2, CNDP1, BLVRA, SIAE, NMT2, ANGPTL4, PDHX, LRRC15, SIGLEC1, CD4, MDK, SEPSECS, TCL1A, MPG, BID, CD59, CR2, UBLCP1, TRIM3, TEK, SPOCK2, GRAMD1C, PGM2, PCNP, CAPN2, ALB, ARFIP1, PCOLCE, PRG2, KRT20, CHKB, HOMER2, CBLN1, EPHB1, ALPG, GALP, IGFBP7, DNAJB4, CTSO, SRA1, CA1, B3GNT2, IFI16, CAT, CNN1, C1QTNF9, QPCTL, SERPINH1, EFNA3, WWOX, TCEA2, ARF4, GFRAL, NEGR1, TNFAIP8, ECI1, NLGN1, AGFG1, IL1R1, ACOT13, RRM2B, CYB5D2, DPY30, RPE, RARRES2, FCN1, CPB1, ADSS1, PCSK2, PPA2, TNR, ECH1, LSAMP, DCLK1, STAT3, RET, OVCA2, GLB1, BMP10, RRM1, NPPA, PFKM, FETUB, FBP1, MAPRE2, PTPRU, TIRAP, PGM1, NUDCD3, ADIPOQ, PRXL2A, PLAT, LDLRAP1, LZIC, GRAP2, MXRA7, MYDGF, CCT5, ACAT2, PDE4A, DNAJB9, RPS6KA1, MARK3, CMPK1, CDNF, FLII, C1QTNF5, ANGPT1, NEK7, PDGFRA, TXNDC5, RSPO4, CINP, CFHR3, MGAT2, XCL2, TPI1, MSR1, ESD, ESM1, EIF1AD, FJX1, ESAM, IGFBP3, ARL3, UGDH, CCL3L1, EPHA2, APOL1, MAPRE1, SPINK1, ESS2, CA11, SERPINA3, PLCG2, CSNK2B, FKBP7, GCA, TPP1, TRIP10, ROR1, SPARC, LGALS8, NECTIN4, MAN1C1, SNUPN, ARRB1, MMP8, LOXL3, ST8SIA6, GFER, FCMR, DYNLL2, TTL, STX4, GMPR2, ANXA11, ALDH1A1, RAD23B, DVL2, RAB22A, CHST4, APP, TREM1, PAICS, TIMP4, IL2RB, BDNF, MTHFD1, PLOD2, MAPK9, UGT1A6, PRCP, CNP, RELT, KRT5, MCEMP1, ALDH3B1, BIN1, TIGIT, PLAUR, CD244, ISOC1, CAMP, SPON1, CPLX1, ADH6, ANXA4, GNPNAT1, PTPRS, TPM4, RETN, NRP2, TLE5, FOXO3, MYZAP, TEPSIN, PTGR3, TNFSF15, CA3, OBP2B, CHAD, PDLIM1, RAB1A, PGLYRP2, ETFA, COL6A3, ANXA5, CD7, EGFR, LYPLAL1, PIGR, SDCBP, CXCL10, TNFAIP3, FH, STUB1, FBLN1, PROC, NPL, DDT, DDX19B, ACADVL, IL17B, FBP2, TBCB, ARSK, COL18A1, PSAT1, GLRX3, DMKN, DNAJB12, CADM3, DDOST, ICAM4, SNX1, PI3, LIFR, GBP1, GCKR, NHEJ1, MXRA8, SHBG, QPCT, CCS, LRP12, PDLIM4, GFRA1, CASP3, SEMA3G, CXCL5, ADAMTSL1, FKBP2, NDST1, HTRA1, GPD1, FMOD, PTGES2, SCUBE3, CHGA, LGALS3BP, S100A2, FAM151A, ADGRE2, PTK7, PNLIPRP1, GUK1, BOC, REXO2, NFASC, STX7, SERPINA9, GPCPD1, ROR2, REG4, TSTD1, SMAP1, SMOC2, PRSS22, TLR2, OSMR, AP1G2, IL22, BMP7, GAS1, COL10A1, CPLX2, CRYGD, DLL4, PDXK, MINPP1, ANKRD27, CD46, EPHB4, DNAJB14, CDHR5, RIPK2, FKBP4, AGER, PREP, GP6, LTF, MVD, SPINT1, F2, NT5DC3, TNFRSF1A, TSG101, KLK8, PTN, ST3GAL1, DKK3, SAR1A, MYBPC1, FTL, MATN2, FCER2, HSPA1A, FCRL6, SLITRK6, LAYN, MCEE, CPOX, AZGP1, PF4V1, TFPI2, MTRF1L, CST4, CELA2A, HEXB, RAB6B, MAPK8, ADAMTSL2, CREG1, THBS4, VWF, SEMA4C, IGFALS, PLA2G7, FLRT2, ANXA1, HK2, KLK14, FGG, AGRN, APMAP, CCDC134, AGT, ALOX15B, RGMB, DLK2, OMG, SVEP1, TIMD4, RTN4R, SH3BP2, PCDH9, CHI3L2, ALDOB, VSIR, TNFRSF1B, TFPI, GLRX, MANSC1, NCAN, CLSTN2, IFNLR1, NAXE, RBP5, ZG16B, GZMA, NBL1, KLC1, CNTFR, ARHGAP45, ITGA2, UROD, PTPN7, DUT, LYVE1, CDH17, KLK7, MSMP, MIF, SERPINB8
